Paper: PMC9627133
Gene lists read by software from the paper's tables and supplementary files (Rummagene). Names were converted to human gene symbols, whatever the organism studied; row order is not kept.

Column: cd-21-1443_table_s8_suppst8.xlsx-most_highly_variable_genes-Symbol
Caption: Click here for additional data file
Genes (211): LGALS7B, CLDN4, KCNJ16, PRAP1, KRT19, PKP1, GPX2, SERPINB2, CDH16, ANXA8, WFDC2, MUC16, BMP7, SPINK1, OLIG1, CBLC, TACSTD2, IYD, UGT1A6, UGT1A9, LGALS7, HDLBP, MUC15, KRT5, USH1C, KRT23, KRT8, GJB1, FOXE1, KRT14, HABP2, USP9Y, DDX3Y, SOX2, CFTR, SFTPC, SFTA2, ALB, CA9, HPN, TOX3, LRP2, FGB, ADGRF1, GDA, KLK11, ACSM2B, GATA4, CEACAM7, POLR2J2, PKP3, CEACAM5, SACK1A, SFN, FABP1, WDR72, SFTPB, GC, VTCN1, HNF4A, LRRC15, APOA1, CLDN2, SLPI, TMPRSS2, AP1M2, CDX2, CLDN8, C4BPA, DSG3, AGR3, GABRP, DMBT1, FOLR1, MSLN, MSMB, FGA, ESRP1, CEACAM6, SMIM24, TRIM29, CLDN3, MMP12, SST, ADH1B, CXCL17, LGALS4, TMPRSS4, DSC3, BEX1, EPCAM, PCK1, BPIFB1, CYP4B1, PTPRZ1, FOXA2, DLK1, GSTA1, KRT15, KRT17, VIL1, MAL2, MISP, UTY, COL11A1, SALL1, PPP1R1B, CKMT1B, ADAM23, TSPAN8, CPLX2, TFF3, ITGB6, KLK7, PRSS8, BHMT, PLP1, MUC13, SERPINB3, MYBPC1, PDZK1IP1, FGG, S100A14, COL17A1, PRSS22, SLC5A1, OLFM4, HP, KLK10, AKR1B10, HOXC10, C1orf116, RAB25, SLC44A4, HNF1B, SBSN, AGR2, SYT13, SMIM11, COMP, TTR, TM4SF5, EPS8L3, NEFL, POSTN, GPR15LG, SERPINB5, HGD, APOH, PLA2G4F, TRIM15, HOXC13, APOA2, SLC34A2, KRT7, COL3A1, ADH1C, CTSE, CLCA2, FXYD3, GFAP, GSTA2, DES, KDM5D, SERPINA3, KIF1A, FABP7, GSTM1, FGFBP1, MLPH, UPK1B, ALDOB, NKX2-1, RPL21, ALDH3B2, DDC, PCSK2, BOLA2, PCP4, SPDEF, ACSM2A, AQP5, HMGCS2, SCEL, MFRP, GRHL2, SERPINB4, HOXB13, DUOX2, LAD1, CHGA, CMC4, BBOX1, GJB6, B3GNT3, TNS4, KLK8, UGT1A10, SACK1B, NPY, LAMC2, CDHR5, EHF, SERPINA6, LCN2, CLRN3, KRT20, RHCG, FOXA1, SFRP2, AQP4

Column: cd-21-1443_table_s8_suppst8.xlsx-clinical_oncopanel_genes_kN-Symbol
Caption: Click here for additional data file
Genes (214): TSC1, IKZF1, SETD2, RAD21, PRKCB, PHF6, TP53, THADA, JAK1, RSPO2, BCOR, TSC2, GNAS, NUMBL, NTRK1, KIT, ARID1A, TAL1, ERBB2, MAML2, RUNX1, PML, AKT3, MCF2L, PRKCA, SH2B3, PTPN11, ERBB4, RAF1, AR, BRD3, ETV6, U2AF1, CDK4, GNA11, GNB1, PPARG, SET, NKX2-1, CSF1R, SRC, NRAS, IDH1, GATA2, ALK, MET, CD79B, ATM, RET, NPM3, MLLT11, NTRK2, NF1, TLX1, CCND3, CEBPA, FLI1, REL, CTNNB1, MEN1, SDHB, TFE3, NOTCH2, PRPF8, MPL, NRG1, ATRX, KEAP1, SMARCA4, MDM4, MSH6, SMC3, ERG, BCL3, TSHR, ETS1, BRCA2, H3-3B, TP63, SKI, RHOA, EWSR1, NSD1, TMPRSS2, EP300, BRCA1, ETV5, CCND1, CDK6, FBXW7, MYD88, MYC, JAZF1, IDH2, PIK3R1, EZH2, GATA1, RELA, MDM2, DNMT3A, CREBBP, RIT1, AKT2, JAK2, PIGA, MOS, JUN, MSMB, NFKB2, NTRK3, NF2, ERBB3, SMAD2, EGFR, NOTCH1, DAXX, MITF, STAT3, MAP2K1, CBFB, STK11, FGFR3, ROS1, CCND2, PBX1, FGFR2, SUFU, PTEN, FGFR1, DEK, TAL2, WT1, BCR, ZNF703, CBL, LYL1, RNF43, SMO, TERT, CTCF, KRAS, JAK3, DDX3X, RUNX1T1, NUP214, ABL1, HRAS, BRAF, BCL2, ESR1, TCF3, PIM1, LMO2, ARHGAP26, AXL, NPM2, MAS1, TIAM1, CCNE1, AKT1, MSI1, FGR, PKN1, BRCC3, POLE, MYH11, MLH1, ETV4, ZRSR2, CRLF2, RARA, NT5C2, CA1, GLI1, CUX1, MAST2, SETBP1, KDR, INSR, PAX5, MYCL, STAG2, NFKB1, SMARCB1, IL7R, LCK, DDR2, TFEB, TET2, H3-5, RSPO3, PTCH1, FOS, VHL, SF3B1, CXCR4, SMC1A, BCORL1, STAT5B, PDGFRB, MYCN, FES, CALR, HNF1A, SMAD4, MCF2, CIC, NEU1, CDH1, RB1, APC, CCNB1, MAST1, FGF4

Column: cd-21-1443_table_s8_suppst8.xlsx-clinical_oncopanel_genes-ABL1
Caption: Click here for additional data file
Genes (239): AKT2, NTRK2, GNAQ, ESR1, KDR, ZNF703, TCF3, IDH1, MSMB, MEN1, MAML2, TP63, MDM4, GATA2, MLH1, NOTCH1, CREBBP, AXL, NTRK1, GNB1, PAX5, MYB, MYCL, AURKA, DDR2, CBFB, PRKCB, SMARCA4, CDK4, TSC2, PIGA, BCL6, FGF4, BCOR, INSR, FGF3, TAL1, RSPO3, LCK, FGFR3, PRPF8, ETV4, NEU1, FES, H3-3B, AKT1, TP53, DDX3X, SMARCB1, FBXW7, RB1, CTNNB1, FGFR2, U2AF1, RET, CBL, TERT, CCND3, PHF6, CDK6, AR, CTCF, MET, MITF, DNMT3A, MAP2K1, SMO, STAG2, LMO2, NF1, ERBB2, ERG, SRC, TMPRSS2, MSH6, SDHB, EWSR1, GNAS, CALR, AKT3, AKAP13, RIT1, MYC, BRD4, ETV5, PTPN11, VHL, DAXX, ALK, LYL1, PBX1, NUP214, SETBP1, SKI, IL7R, FOXL2, CA1, NSD2, SMAD2, PIK3R1, H3-5, TFEB, RNF43, KRAS, SUFU, EP300, BCORL1, TSHR, LMO1, FLI1, SMAD4, MCF2L, CIC, ATM, NOTCH2, WT1, PIK3CA, GLI1, MUSK, NKX2-1, PTEN, CSF3R, NRAS, PPARG, MOS, SETD2, HNF1A, NPM3, KEAP1, TLX1, RSPO2, CSF1R, IKZF1, GNA11, CRLF2, NPM2, RAD21, FGR, BCR, NT5C2, RAF1, REL, ETV6, BRAF, NSD1, KIT, HRAS, PDGFB, NUMBL, ETS1, CCND1, MYH11, TIAM1, NPM1, PTCH1, BCL2, ARHGAP26, EGFR, IDH2, AFF4, ATRX, NRG1, APC, ZRSR2, PRKCA, SMC1A, H3-3A, MCF2, SET, PIM1, MAST2, PML, ERBB3, CDH1, BRD3, MSI1, MPL, JAK3, STK11, GATA1, FUS, PDGFRA, RARA, DEK, NUTM1, BCL3, NFKB1, FLT3, CCNB1, SH2B3, ARID1A, TSC1, CDKN2A, BRCC3, FGFR1, BRCA2, NF2, ETV1, TET2, RELA, SMC3, FOS, ASXL1, STAT5B, IL3, STAT3, BRCA1, THADA, SRSF2, RHOA, JUN, JAZF1, JAK2, MDM2, NFKB2, CD79B, MAST1, MAS1, NTRK3, TAL2, CUX1, PDGFRB, CEBPA, ERBB4, POLE, EZH2, MYCN, CCND2, JAK1, RUNX1T1, ROS1, MLLT11, PKN1, RUNX1, CXCR4, MYD88, TFE3, SF3B1, CCNE1
